Gene lists read by software from the paper's tables and supplementary files (Rummagene). Names were converted to human gene symbols, whatever the organism studied; row order is not kept.

Genes (19): FAU HTR1E PSMD1 RPS13 RPS15 RPS16 RPS17 RPS18 RPS19 RPS20 RPS21 RPS23 RPS24 RPS25 RPS26 RPS27 RPS28 RPS29 RPS5
Column: EMS190095-supplement-Supplementary_Tables.xlsx-Index-Sheet_name
Caption: global phenotypes. 81 of these were significant at the more stringent experiment-wide significance threshold (**Supplementary Table (ST) 1**

Genes (122): ACSS2 ACTR1B ARHGAP27 ARL17A ARL17B ATP1B3 ATP5MK ATR BCAN BICD2 BORCS7 BPNT1 C14orf93 C16orf95 C2orf92 CALHM3 CCDC34 CDC27 CENPW CEP120 CORO1C COX6B1 CRHR1 CYP21A2 DAB1 DCAKD DDX59 DNAAF9 EGFR EML2 EML4 ERBB3 FAM178B FMNL1 FOXO3 GK5 GMNC GNMT GOLGA7 HAUS4 HLA-B HLA-C HLA-DQA1 HLA-DRB1 HLA-DRB5 HMGA2 HNRNPA1L3 IARS2 IGFBP2 KANSL1 KCNK2 KHK KIF14 LRRC37A LRRC37A2 MACF1 MAP1LC3A MAPK8IP3 MAPRE3 MAPT METTL16 MLLT10 MOBP MOV10 MTA3 NCKIPSD NMT1 NPEPPS NPM1 NSF NT5C2 NUDT5 OSTN PAFAH1B1 PCBP2 PFDN1 PLEKHG1 PLEKHM1 PLIN4 PLIN5 PPP2R2A PRDM5 PRKAG2 PRR13 RABGAP1 RBM23 RNF7 RPEL1 RPL41 RPS26 RSPO3 RUNX2 SACM1L SAMD9 SEC61A2 SF3B1 SFXN2 SIRPB1 SLC6A20 SPPL2C STC2 STH STRN SUOX TAF5 TFDP2 TGOLN2 TMEM131 U2SURP UMPS UPK1A USP34 VCAN VWA5B2 WNT2B WNT3 WNT9B XRN1 YPEL1 ZAP70 ZBTB32 ZBTB38
Column: EMS190095-supplement-Supplementary_Tables.xlsx-S24-Unnamed_1
Caption: global phenotypes. 81 of these were significant at the more stringent experiment-wide significance threshold (**Supplementary Table (ST) 1**

Genes (36): ACTR1B ARHGAP27 ARL17B ATR BORCS7 CDC27 CENPW CRHR1 DCAKD EML2 ERBB3 FMNL1 FOXO3 HLA-DRB5 HMGA2 KANSL1 KCNK2 LRRC37A LRRC37A2 MACF1 MAPRE3 MAPT MOBP NMT1 NSF NT5C2 PLEKHM1 PRDM5 RPS26 SLC6A20 SPPL2C STH VCAN WNT3 WNT9B XRN1
Column: EMS190095-supplement-Supplementary_Tables.xlsx-S25-List_of_candidate_genes_identified; EMS190095-supplement-Supplementary_Tables.xlsx-S25-Unnamed_1
Caption: global phenotypes. 81 of these were significant at the more stringent experiment-wide significance threshold (**Supplementary Table (ST) 1**

Paper: PMC10600728
